Paper: PMC7835007
Source: Rummagene, which extracts columns of genes from supplementary tables. Genes are given as human symbols even where the study used another organism, and not in the table's order.

Column: aging-13-202186-s001.docx-0-Supplementary_Table_1_Survival_related_ERGs_in_TCGA
Caption: based on The Cancer Genome Atlas (TCGA) and GSE31210 datasets, respectively (P < 0.05; **Supplementary Tables 1**)
Genes (136): BMP7 GPI BIRC2 HGF FKBP5 ESRP1 EIF5A JAG1 ITGA5 ERG HDAC5 KLK6 ACTN4 CAMK1D CRKL FST H2AZ1 KMT5A BIRC5 LTBP1 CXCL5 MCL1 CTSZ KRT19 CIP2A IL11 MAP2K1 EFNB2 CDH2 CCNA2 ARRB1 GATA1 CAPZA1 HOXD9 MAP4K4 AGER KRAS EPHA2 KLF4 BCL2L1 LOX CDX2 GDF15 H2AX IGFBP3 ANXA2 LGR4 CUL4A ITGA6 ITGA2 KDM1A FOXM1 CRP LGR5 FBP1 CIRBP FOSL1 LAMC2 GLI1 MARVELD1 LHX2 FERMT1 CTHRC1 FBXO45 LMNB1 ECT2 ADIPOQ ITGB4 KRT7 AXL FSCN1 GIPC2 EGFR ERRFI1 IGF1R FGF2 ADM HNF4A KRT17 BDNF HSPA4 FURIN MAP3K7 G3BP1 KLF5 EIF4G1 FHL1 ERN1 EIF2AK3 DKK1 LRIG1 ANGPTL4 KHDRBS1 HSP90AA1 EIF2S1 ACTL6A CEBPB HNRNPAB HDAC4 HOXA10 ENO1 CFTR HDAC2 ITGB1 FOXA2 LYPD3 CAPNS1 ADAM12 AKTIP CCR2 CTSL ELF5 LOXL2 GLS2 GSK3A MAP3K3 HOXA13 HAS2 EGFL7 FUT4 HK2 IRF8 AURKA HMGA2 L1CAM GLI2 GAPDH KRT8 KRT18 CCR6 FBLN5 CYB5R1 CDKN1A ERF KAT8 FOXC2

Column: aging-13-202186-s002.docx-0-Supplementary_Table_2_Survival_related_ERGs_in_GSE31210
Caption: and corresponding survival time were subjected to univariate Cox regression analysis. Eventually, 139 and **2**
Genes (289): PIK3R1 SNW1 TIMELESS RAC1 NTRK3 CNTN1 SERPINI1 GJB2 TACC3 CXCL8 SON YWHAZ GPI IL23A HES1 PITPNM3 LHX2 ADAM17 VDR PPARGC1A TNFRSF11A BHLHE40 ENG GRN MAPK3 GAPDH TWIST1 KIF5B ARHGEF2 LGALS1 EPHB2 PLAUR TRIM28 PSME3 PCGF2 MYBL2 RUNX2 MAGEC2 HDAC2 CRIM1 LAMC2 PRKCE CTSL SMAD3 ANXA2 CREBBP NR2C2 PTP4A2 PBXIP1 LMNB1 FOXM1 TMPRSS4 SERPINB4 KRT8 FBXO11 SPRY1 CD14 WT1 HPGD ITGB1 NR1I2 STAT1 UHRF1 VGLL4 NCOA3 MTHFD2 EPHA4 CDH2 IL1B PKP3 TGFA EED AQP3 LYPD3 STIM2 UCHL3 MRTFB LRIG1 NANOG TCF3 MSX2 INPP4B LETMD1 CCR2 ITGB4 CYP4Z1 KRT18 FUT4 GLS NEDD4L KDM5A SOX3 FHOD1 BIRC5 POSTN CCNA2 ANXA5 SFRP2 EPAS1 BRCA1 CCR6 CA9 SPHK1 SLIT3 LYN PPM1D AGTR1 ST14 MMP1 ATP5MK SMAD9 PAK1 EPO TCF21 AURKA KRT7 BTRC MAP3K3 PEAK1 IDH2 SPOP FGF9 IGFBP3 HMOX1 OCLN TBX2 STK33 HAVCR2 PAQR3 HMGB3 SMAD4 MDK LOX AGR2 CTHRC1 NTN4 KCNN4 FSCN1 PTPN14 TXN2 CIRBP NMI AFAP1L2 CAMK1D S100A2 THBD TM4SF5 CD63 KDM6B GREM1 WASF3 HOXA13 BRMS1 TYMS CDKN1B CAPNS1 ERG LATS1 ABCB1 GLS2 NR2F2 EIF4E NME1 SKP2 UBE3C ADAM10 APBB1 LOXL3 ETS1 PAG1 HDAC4 CREB1 AQP5 DVL2 MICA EIF4G1 EP300 RGCC NHERF1 PRMT1 WNT11 SRC TSC1 VANGL1 LCN2 MMP14 RAB43 ADAM12 SIRT1 BAG3 PGF ITGA3 GPC3 RHOG TGFBR1 LGR4 CCL20 S100A9 ACTN4 CDK5 MUC16 BTBD7 IKBKG FHL1 NKX3-2 CAV1 VEGFA ERN1 TIMP1 EPB41L5 HIF1A SPOCK1 KL TFCP2 FURIN PHLDA2 S100P EGLN3 TLE4 TRPM8 LOXL2 S100A8 KLF17 TBX3 CYP7B1 FGFR2 EXOC4 FGF1 CTBP1 MMP11 NUMB L1CAM ECT2 CSNK2B IGFBP7 TGFBR2 MTA3 LGALS9 MAPK14 HSF1 DAPK1 PEBP4 HGF ATXN1 CUX1 HSPA5 KAT2B ADM ISG15 MDM4 IL6R UCP2 RAF1 DDX5 SEMA7A SLC2A1 CRK FBXO45 STAT5B HIP1 HNF4A SLC30A7 EZH2 BSG STC2 KAT8 NDRG1 TPBG ARRB1 H2AX MMD SIX1 GPR32 PDPN ETS2 TNFSF15 SPP1 FLT1 CTSZ RHOC KRT19 NOTCH1 FHL2 CDKL2 TGFB3 MMP9 BRAF TRIM16 CKS2
